Paper: PMC4597401
Source: Rummagene, which extracts columns of genes from supplementary tables. Genes are given as human symbols even where the study used another organism, and not in the table's order.

Column: 12920_2015_135_MOESM1_ESM.xlsx-Sheet1-Official_Gene_Symbol
Genes (24): TGFB3 COL3A1 TGFB1 FRZB COL8A1 AKT1 COL4A1 TGFA COL6A1 COL15A1 COL18A1 CTNNB1 WNT4 DKK1 COL1A1 COL1A2 COL5A2 WNT5A WNT7B TGFBR1 TGFBR2 WNT2 TGFB2 COL5A1

Column: 12920_2015_Article_135.nxml--GENE_ID
Caption: preferentially targeted for microRNA inhibition in control palmar fascia based on ComiR analysis (Table **2**)  Collagens targeted by microRNAs enriched in control palmar fascia - ComiR target prediction shows that the majority of collagens are preferentially inhibited by microRNAs enriched in control fascia compared with Dupuytren’s fascia. In our analysis of collagen expression using RT-qPCR, COL8A1 and COL15A1 were the only collagens that did not show a statistically significant increase in Dupuytren’s fascia. Notably these collagens also exhibited the lowest degree of microRNA targetingCOL5A3COL1A2COL4A2COL11A1COL3A1COL5A1COL18A1COL1A1COL13A1COL21A1COL15A1COL5A2COL7A1COL12A1COL16A1COL4A4COL27A1COL8A1COL2A1COL4A1COL6A1COL6A3COL8A2COL6A2
Genes (24): COL7A1 COL16A1 COL21A1 COL13A1 COL3A1 COL5A1 COL4A2 COL6A3 COL11A1 COL1A1 COL4A4 COL6A1 COL1A2 COL18A1 COL5A2 COL2A1 COL6A2 COL12A1 COL8A1 COL8A2 COL15A1 COL5A3 COL27A1 COL4A1
